Paper: PMC12336701
Gene lists read by software from the paper's tables and supplementary files (Rummagene). Names were converted to human gene symbols, whatever the organism studied; row order is not kept.

Column: mmc2.pdf-0-Target_Gene
Genes (5): CD69 ERG HPRT1 VCAM1 YWHAZ
